Gene lists read by software from the paper's tables and supplementary files (Rummagene). Names were converted to human gene symbols, whatever the organism studied; row order is not kept.

Genes (15): CCR4, CXCR1, CCR7, CCR10, CX3CR1, IGF1R, IL6R, CCR9, CCR5, XCR1, IL1R1, CD44, GAPDH, CXCR4, CCR2
Column: pone.0129292.s003.doc-0-Cytokine_receptors
Caption: CA and an ABI7500 system. Probes were selected from inventoried gene expression assays (Invitrogen, **S2 Table**)  Cytokine receptors, taqman assay ID list, ligands and analysis kit.(DOC)  Click here for additional data file

Genes (9): XCL1, CCL5, CCL19, IL6, CCL27, CCL2, HGF, VEGFA, CCL25
Column: pone.0129292.s003.doc-0-Taqman_assay_ID

Genes (14): CCR5, IL1R1, CD44, CCR9, IGF1R, IL6R, CCR7, CXCR1, XCR1, CCR4, CCR10, CX3CR1, CXCR4, CCR2
Column: pone.0129292.s004.doc-0-Cytokine_receptors
Caption: levels of CX3CR1, IL1R, IL6R, IL8R, IGF1R and CD44 were decreased (p<0.05, Fig 4A, **S3 Table**)  mRNA expression patterns of cyto-chemokine receptors in hAT-MSCs.(DOC)  Click here for additional data file

Paper: PMC4468214
